Source: Rummagene, which extracts columns of genes from supplementary tables. Genes are given as human symbols even where the study used another organism, and not in the table's order.

Genes (7): ARID2, BRD7, SMARCC1, PBRM1, SMARCB1, SMARCA2, SMARCA4
Column: fonc-11-745187.nxml--SWI_SNF_subunits
Caption: ARID1B, SMARCA4, and SMARCB1 are also identified in multiple kinds of human malignancies ( **Table 3**)  Other SWI/SNF members involved in tumorigenesis and progressionSMARCA4ARID1BSMARCB1PBRM1BRD7ARID2SMARCA2SMARCC1

Paper: PMC8521028
